Paper: PMC7648630
Source: Rummagene, which extracts columns of genes from supplementary tables. Genes are given as human symbols even where the study used another organism, and not in the table's order.

Column: 41467_2020_18979_MOESM4_ESM.xlsx-Supplementary_figure_3D-Unnamed_8
Genes (659): LY6E PAK1IP1 CCT8 DNAJA1 GPATCH4 WTAP EEF1B2 SGK1 ZNF593 RPL39 TGM1 TPI1 RPS18 TMEM98 HNRNPAB RPS15A WDR77 NQO1 FAM177A1 RPL28 ACTG1 MANF EMP1 IMPDH2 PPP2CA PABPC1 SPCS2 FGF1 EIF3M LGALS2 ENO1 BAMBI SRSF11 MLF1 TMEM176A SUB1 LSR OGFOD1 TXNRD1 HAS1 EIF3F PAICS UBE2D1 PA2G4 YBX3 BID EIF3H EIF3J C1GALT1 FKBP11 MX1 PBDC1 UBE2S FBXO2 FUCA2 SLC7A8 AP3S1 ACP1 CPE RAN ALG2 EIF1 TMEM176B RPL18 EGFR SRSF3 ASPHD1 TXN RPL7 DNTTIP2 PTRH2 LMNA NDUFV1 PDZK1IP1 MRGPRF SPR UFM1 PCOLCE TXNDC15 TUBA1C S100A16 CA11 CXCL1 SF1 MYH10 OGN PLA2G2A AK4 SERPING1 MPV17L2 GALNT9 RPL13 PFKP SQSTM1 SFPQ NFKB1 SOD2 FHL2 SELENOK PLAUR EIF3A STEAP1 CISD1 GPC1 CXADR SET TNFRSF21 CNIH1 TM4SF1 HTRA1 S100A10 ACTR8 BDNF GAR1 RPS23 RGS4 SCG5 SRP72 PYGL RPL23A DKC1 RPS3A ZC3H12A RDH10 RPL31 GBP2 CEBPZ DCUN1D5 MRPL32 LARP1B TOMM40 PFDN5 MGAT2 LDHA RPS24 SSR1 MRTO4 BEX2 RPS14 CHI3L1 RPS20 PDPN MT1A SEC23B SMOX RRAS2 TMEM165 SBSPON HIF1A HNRNPC HSPA9 MYDGF MRPL3 FAU RHEB RPS12 DKK1 RPL22L1 USP14 SH3GLB1 NINJ1 PSMD14 LYAR BCHE CFH SLC4A4 FAM162A NPM1 PSMD11 RRP1 ATXN10 RARRES1 SLC39A8 EIF3E NGF NOP16 CLDN15 PTGER3 GGCT ATP6V0B PNRC1 ADIRF UQCRH MAP2K3 PRNP TMEM138 HSPA8 MRPL12 HSPA5 GAPDH EIF3L MT1E LRRC59 SLC25A6 RPL18A EFEMP1 AHSA1 EIF5A SERPINB2 RBMS1 HSPD1 GCLM CCT3 RPS13 RPL11 CCDC80 RPS9 PLAAT4 CPA4 RAB5IF SYNCRIP BZW1 PYURF MT1X SND1 SNRPF EIF4A1 RPL21 SRSF7 LETM1 SDC4 RAB9A TNFSF14 TMEM14A TRMT10C CTSE MED10 CFB B4GALT1 RPL37 COPS4 PSMA2 TPT1 RAB1A TMEM151A RPS21 SIPA1L2 PUM3 SULF1 NDFIP2 RASSF8 ITLN1 BDKRB1 FKBP4 RPS16 RPL14 PGF RIC3 C2 GFPT2 CUTA UPK1B RPL9 PKM HNRNPH1 ISOC2 ATP5F1B RAB34 RAB7A RPS27A EEF1D CD164 GCA CXCL6 MIMS1 HSP90AB1 SECTM1 HSP90B1 EEF1E1 PLOD2 PIGT FOSL1 CDC42EP2 CFI SRM ADM G3BP1 PSMA3 LOX SCCPDH ODC1 ATP6V1D INMT EZR MIF RPL7A KRT8 MSLN BST1 NUTF2 TCP1 KRT18 CYSTM1 ATP5MC3 RPL13A KPNA2 APOL2 C19orf33 NFKBIB CDH6 CLDN1 PIM1 TNFAIP8 SERP1 RPL30 PHGDH SNAPC1 EIF4A3 HINT1 EEF1A1 SMIM12 MTDH BTG3 CLIC1 RPS25 LTV1 RRS1 HP RPL32 ANXA1 ACTR3 FCMR RPRM PPAN SMAD3 NAMPT HSPE1 AQP9 PDLIM4 SRSF6 GSTM3 GBP3 SSR3 CCL2 NUCB2 PDGFRL ANXA2 COL8A1 CRLS1 RBP4 CLTB PHLDA2 CHPF RPS2 EIF1AD NOP56 TIMP1 CCL7 RARRES2 SRSF2 PDIA6 TSPAN5 RNFT1 CCDC71L RAB31 SNRPD1 MEDAG PROCR PDCD5 CYCS PTGS1 DDR2 VDAC1 SMS SLC9B2 PMPCA MORF4L2 RPL6 UGDH FST KDELR2 LAMA4 IL18 RPL26 RPL17 RRP15 ABCF1 TOMM20 NIFK PCOLCE2 RABGGTB RPL36AL ALDH1A2 AMD1 RNF149 RPS15 CD44 SDHAF2 PABPC4 UGP2 ID2 SRPRB CHMP4B ANXA5 LDHB MRPL4 CCT2 EMB PES1 TMED9 RPS5 ERRFI1 TUBB4B RPS3 AUP1 PGM3 MT1M RPL19 RPL41 B4GALT4 ATP2B1 MRPL36 NABP1 UBA52 EIF2S1 CCT5 CPXM1 SIGMAR1 CPB1 RTKN DNAJC2 RPS10 NUCLEOLIN ACSL4 SLC16A1 MT1G RPLP0 PLP2 SEC61B CDCP1 MT1F DRAP1 WT1 WDR43 TFRC FBL ELP5 SRP68 PLIN3 ATF4 OSTC RPL34 DDX21 AATF UPK3B PAPPA GNL3 EMP3 CITED4 NOP58 GTPBP4 NAA20 EEF2 GART SF3B4 UQCRFS1 BCCIP LXN PRG4 RPL29 EIF4E MT2A PRDX2 NME1 PHF5A PPIB MAF HMGA1 NNMT DAW1 PNO1 UAP1 KDELR3 DCTPP1 HM13 PSD4 SELENOS RUFY1 UBE2N MYADM RPL36A TFPI2 NAP1L1 P4HB IL6 EBNA1BP2 YDJC GADD45A GNL2 UROD CALU OSR1 NAA50 SERPINB9 RNF24 NOLC1 NACA RPS19 C1R DUSP1 NIP7 TEX10 TRMT6 CDK2AP2 DNAJB11 RSL24D1 CDV3 MFSD2A DPH2 YBX1 HNRNPF SYT4 NICOL1 C1QTNF1 RPL10 ALOX15 CPVL RPL5 LMAN2 METTL2A DNAJB9 STEAP2 RGS10 UCHL1 CALR HSPH1 FAM110C SERBP1 PTMA RPSA KRT19 TMED3 PPIF RPL36 ARID5B C1S DUSP14 C1QBP GOLGA4 AGPAT5 CFAP36 VCAM1 ILF2 SNRPB RSL1D1 PSMC4 DSE GTF2F2 EIF1B RACK1 TNFRSF12A TMEM158 MFN1 EXOSC4 OLA1 RPS4X HNRNPA0 IL20 SAT1 PDIA3 RAB7B IGFBP3 MZT2A VTN PRDX4 TPBG RPL35 SLC20A1 TIMM17A PSMG1 ETF1 CBX3 RPS8 SLC12A8 TPM2 GBP1 SMOC2 SEMA3C SHB ATAD3B SDF2L1 ALDH1B1 MGARP KIF9 HNRNPA1 NGDN PMAIP1 ARF4 SRGAP1 PGAM1 NUDCD1 PFN1 MED27 SEC63 CALB2 SRFBP1 RPLP1 KLK11 POLR3H PNPT1 RPL3 TM2D2 SLC39A14 TFG RPL35A EHD1 AK6 NHERF1 DMKN BASP1 PSMD1 RBP1 ECI2 SERPINB1 DOK5 GSPT1 CCT6A TRIP10 BICDL1 LSM1 CST3 TUBB6 BSG RPL23 NAXE RPL37A VDAC2 EIF2B2 RPL15 RPL4 CD200 IFRD2 RPL8 SQLE RPL12 RBM25 ALDH1A3 TUBB2A PPP4R2 CLIC4 RPS6 CYC1 SERPINB8 POLR2F RPL10A LGALS3BP IER5 CKAP4 ANKLE2 RPS17 SGMS2 STAT1 KARS1 GOLM1 C3 HSP90AA1 RABEP1 FABP5 PPA1
